Gene lists read by software from the paper's tables and supplementary files (Rummagene). Names were converted to human gene symbols, whatever the organism studied; row order is not kept.

Genes (15): ACLY BCAT1 GAPDH GLS GLUD1 GOT1 GOT2 GPT2 IDH1 IDH2 PC PGK1 RPLP0 SDHC SDHD
Column: mmc1.docx-0-GOI
Caption: Multimedia component 1

Paper: PMC9941372
